Gene lists read by software from the paper's tables and supplementary files (Rummagene). Names were converted to human gene symbols, whatever the organism studied; row order is not kept.

Genes (1313): ATP5MK AP3B1 RASGRF2 MYO1B HECW1 SPAG5 SLC44A3 ASAP2 H2BC15 MMP16 TRIM9 MYO3B TTYH3 ATL3 MYH10 ALG14 EPRS1 NFASC RBBP8 SUCLA2 DRC12 MYL6 RNF115 KIAA0586 SGMS1 SEPTIN10 RAPH1 TMEM50B PRR11 SCUBE2 R3HDM1 FBLN7 TNS1 FUBP3 INPP1 ARFGAP1 FHOD3 SLC24A3 EIF4B SLC6A6 MAOA SFXN5 CCNDBP1 RPS24 PLEC NTRK1 ZNF141 ZNF783 NOTCH2 KMT2C DZANK1 COL23A1 SCN8A ZNF189 CNPY2 PPFIA4 NAP1L1 FGD4 CACNA1D SUSD4 PC ZNF512 LRRC39 HOOK2 NSMCE4A FN3KRP AGBL4 RFX1 TRDN CHIC1 GPATCH2 DIP2A XKR9 MINK1 DTNB NRXN3 CAMSAP1 ARHGAP21 TMEM184B KLHL23 D2HGDH IGSF1 ZNF347 NRCAM UBP1 TJAP1 MEF2A MAP2 EXOC6B DOCK8 CACNB2 PTPRU PPP3CA PHKA1 CAMSAP2 CACNA1G CDC42BPA TPTE2 PTPRF QTRT2 STAG3 GYG1 CMPK2 UTP18 AGFG1 CREM ANKAR CDC42BPG CA10 AP1B1 EXOG LAMA3 PDE1A ZDHHC3 GRAMD1A SCAMP2 DNM1L STXBP1 TOGARAM1 VPS26C ATXN7L1 MAX CPNE3 MTRR STKLD1 TSC22D2 CLCN5 PHLDB2 ASAP1 TBC1D9B KMT5B MTMR1 AQP7 NIPSNAP2 POGLUT2 EDEM2 MAP3K9 CNTRL TPD52 AUH DNAAF11 ICE2 CSTF2 KLHDC4 SELENON RNF170 GPR75-ASB3 TMEM87B KEL IFFO2 LYST BICDL1 RELN TBC1D19 ABCA6 KLHL3 ICA1 TNK2 INTS15 CLVS2 EBF1 DNAJB5 E2F6 ARRB1 PIEZO2 NNT LRRC49 CASK AADAT RPGRIP1L CAMKMT RFT1 OXSR1 ILRUN UGGT2 IFT43 DOCK4 CPS1 CLPB KCNT2 PNPLA8 VRK1 MYNN MCF2L2 MTMR6 PDE7A RBM24 ZIK1 CPNE8 EXOC1 TPK1 POLK ASTN1 PPP6R1 PKP4 FREM1 VEZF1 ANO2 CACNA2D3 JCAD NUCB2 SLC29A3 PLCE1 ZNF875 CUBN SLC38A6 ERC1 DCTN4 PRDM2 ADAM17 LIMCH1 CPAP ZNF789 IKBKE ARHGAP19 NRBP1 SPINDOC PLB1 MED17 ZNF267 PLVAP TCF7L1 PPP1R12A ST3GAL3 DYRK1A MFSD6 SRC EWSR1 PHLDB1 ASB8 MAPKBP1 APLP2 CHUK ANK2 PLEKHH1 UBR2 UNC13A SEMA4D YWHAB ADIPOR1 DOCK5 BRD4 KIF13A FAM228A EIF2AK3 CTIF KIF1C ZCCHC7 UTRN PLEKHG3 SSR1 SNX6 TUBG2 L3MBTL2 ENAH NPTN ADD2 PIK3R6 PAAF1 PRRC2B BICD2 ZBED11 ZNF516 DPYSL4 CLCF1 RAD51D SH3TC2 FBLN5 PTBP3 NT5DC3 PCDHAC2 SCYL2 CCPG1 ELMO2 TAF12 ABLIM3 NTRK3 KCNK6 TMEM255A TOR1AIP2 ANO3 FRMD4B CNNM1 ADD1 SHANK3 MBD2 OMA1 SCIN DCC TTC39B SCUBE3 MAPK8 NAF1 CEP250 N4BP2L2 PLIN1 MYO1D AGPAT4 PKIB KIAA1755 RALGAPB PLS3 ACE UBE2L3 TRAK1 VRK2 SEC24D SELENOO FFAR4 STRN4 HMCN2 AKAP1 ACTN4 YWHAE ADAM9 GFPT1 VSIG8 PLCH1 UBAP2 TDP2 ANKRD36 LAS1L ERCC6L2 PLEKHA3 FBN1 TMTC3 SH3KBP1 MAPK14 SHANK2 TAF1 DOCK7 FSBP EVC PROM2 OTUD5 ABCB8 TPM3 TIAM2 LMO7 GSK3B SULT1A4 AKAP13 HAUS6 KMT2D RTN3 TESMIN DIS3L2 SEH1L OSBPL9 LGR5 OSCP1 MGRN1 TFG TPD52L2 TRIM39-RPP21 LATS1 USP28 AK2 EMC1 NRDE2 RALGAPA2 CASP2 OCRL COL13A1 COL11A2 FMC1-LUC7L2 CACNA1C TENT2 CHD7 CRYZL1 PAK1 FGL1 PPM1K AGPAT5 CAPN3 CLC DYM ZSWIM6 ZFP28 RIPK1 RAP1GDS1 FEZ2 IMPDH2 LRIG3 AGAP1 TNFRSF21 VAV3 SIRT7 ZNF644 NCAPD3 TRPM7 CFAP91 ZDHHC21 ZNF438 RAB18 RSRC1 IFT38 RPP40 DAPK2 PMS1 FMNL2 MYO19 SYNGAP1 MICALL2 VPS13C BAG1 BIN1 TCERG1 SLC7A11 TMEM222 KCTD3 L1CAM KIF13B PARP6 TIAL1 LONRF3 ZNF532 VPS8 PDE11A SSUH2 ZEB1 STIM1 DIAPH1 AZIN2 KCNMA1 MEF2C FCHSD2 FER ACO1 CARS1 COL4A5 HPSE2 TSC2 RMDN1 F7 PXDN ATP1B3 CDKL3 SMG7 ZYX PSME4 ADTRP CHPT1 XYLB MCTP2 WBP1L CAMK2D TAB3 KDM4C BNIP1 SEMA4B ADAMTS6 MBD5 RNASET2 NBEA ZFHX2 CALD1 CEP350 INTS2 PRIMPOL CCDC39 BNIPL STAC CTDSPL2 ATOH8 MFHAS1 BACH1 COL11A1 UNC5D EPSTI1 PGAP2 ABCC9 USP47 MARCHF8 PFKP FBXW2 DELE1 AKAP9 DPY30 SEC24C TTC21A UHRF2 RAP1A RPE NPHP1 PRKCA BPNT1 SNAP23 NECAP2 MYRFL RIF1 ATL1 DAAM1 SLC12A1 SNX7 DCT VWA3A SLC71A1 CLASP1 TAC3 UBE3D KCNJ15 DDX19A TMEM260 TANK RAB3GAP1 ROCK2 CD47 DUSP18 INPP5K CHN2 GGT7 EPN2 FOXP1 ZNF382 C2CD5 ROBO2 SMAD2 KIFAP3 FRYL VEPH1 MCC TNRC6B POU2F3 CDADC1 EFCAB13 DENND1A DENND4A PCLO SAAL1 MFF BACH2 GNAI3 LCP1 PIERCE2 ROCK1 PPP4R1 ZDHHC6 GRIK3 PPP1R3F THAP9 ATPAF2 DSTN LTN1 PRIMA1 GRM2 ANK1 CARS2 NAGPA TRRAP IFT54 PHF21A GLB1 PTPN3 NF1 CLTB INTS3 SLF1 CEP112 PIGF PACS2 SPIRE1 CERCAM FRS2 SDK1 DENND3 TRAF3IP3 REEP6 MICU1 SCD BRAT1 FLNB PHKB SNRPC SLC39A14 EI24 ZC2HC1A DNAH10 NPAS2 CTNNAL1 HERC1 TMEM237 MYH7B TMCO4 ARMH1 CCDC138 SLC12A7 EPB41L3 PPFIA1 MPP3 MAPK8IP3 MYO6 NFIX TENM3 SUMF1 PRKD1 SSRP1 CNNM2 ATP11B DZIP1 IST1 FUZ VPS13D MTCL1 BLTP3B GALNT8 FRY SLC5A1 SORBS1 SYNJ2 AMOTL1 ASH2L MALT1 EHBP1L1 RCOR3 CPEB2 LAMA2 PROM1 KCNN1 SLC6A15 IFT88 SNX9 OSBPL2 SCMH1 SHF NEK11 MRNIP RNFT2 TMEM231 MCUR1 TMEM200A CMC2 PLEKHA5 AP1S2 ZNRF2 STARD3NL IL16 FCGR2B RECK IWS1 LAMB1 AOPEP KSR1 ANKS6 WDR19 SLC25A17 CALCOCO2 TNS2 DIP2B AGRN CFAP20DC DCTN1 SYNJ1 ANKS1B MFN2 WDR35 DENND4C PDS5B ZCCHC17 UNC13B GLT1D1 EML1 MTHFD2L ARHGAP32 ATP2B1 VTI1A COL21A1 IQSEC2 MGLL TNFSF13B SIRT3 IGBP1 PTK2 KLKB1 GULP1 UBFD1 SORCS3 SEMA5A TMPRSS4 PXK FAM91A1 ATF2 EXOC7 TXNL1 LRCH1 CKAP5 MARCHF1 CDCA3 COBL TMEM219 BSDC1 ZNF554 PHF21B ACTB NAV1 ANKK1 SHFL TAFA2 PPP1R12B ATP6V0A2 ARHGAP27 SEMA6C DPP10 RPN2 NMNAT3 SORBS2 ARHGEF28 PTAR1 LRRC28 MICAL3 PLCXD1 RANBP2 WDR20 CTNND1 WDR11 GABBR1 TBCD TRAPPC8 RIC1 MACROD2 SNX2 UBE2D3 ALDH1L2 MYO5A PLPP5 SPAG9 CAMTA2 CFTR GPATCH8 SCAF8 IFT122 FSD1L SGCE ATRNL1 SPATS2 PDPN USP6 SLC25A36 TCF7 ALAS1 RYR3 INTU ACBD5 PTBP1 PALM2AKAP2 PDGFC PLEKHH2 PATJ CCDC150 CLDN12 DLG2 NOXA1 PABPC1L BRD8 SLC17A5 ARL6 CRYM SH3GLB2 PGAP3 PLA2G4E CENPC ENO4 MAPK9 LMAN2L SIDT2 RGS12 SGTB PBRM1 ABI2 HIBCH CPEB3 WSCD2 INAVA MYH14 GAS2 FMR1 GTF2I SLC25A25 ADAMTSL3 KIF2A PPP1R11 TMEFF1 SNX13 MYCBP2 MVD CHRD KIF21B TWF1 SESTD1 RBBP6 MOB1B TTC38 NSMAF CASD1 ARHGAP6 BBIP1 MIER1 PTPRM MLIP PTPRS AFAP1L2 TMEM68 DLG1 PORCN CSGALNACT1 DPP8 BICC1 CDC14B ZGRF1 CASQ2 ZDHHC20 NR1D2 ABCC1 MCEE SMC6 KIAA0513 ANXA4 TMEM39A RAD54B MTFR2 USP36 NAPEPLD SNX16 PCNT KIF5C PPFIBP2 DOCK11 MORC4 DYNC1I2 EIF4A1 MIA3 EML4 CALCA GOLGA4 IDH3B RHOBTB1 CEP63 CATSPER2 KIF1B NCOR1 CAMTA1 CPA2 RUBCN CCDC66 PTPRK PPFIBP1 CYP2U1 TBC1D32 CADPS EPS15L1 SNX32 ENPP3 LZTR1 DYNC2I1 FBXW11 EP400 ANPEP KCNQ5 DCLK1 SLC35A1 AFDN AGAP2 NUP43 CCDC93 EVI2A LIMK2 TOGARAM2 PAK3 RAD54L COL25A1 DMXL1 GIT1 INPP5B ANKRD29 NHLRC2 PPP6R2 COX20 ARHGAP44 KRABD5 DNAJC21 PAICS LIMA1 CLASP2 ADGRG6 RUNDC3A CERS5 RGS6 ENPP2 ATM GMPPA DGKI RUNX2 PHYKPL USH1C IQGAP3 DNAH6 ARHGAP11B RAB11FIP2 DVL1 MAP4 RPS6KB2 GPX2 ACTR2 GRAMD1B CSRNP2 PHC1 PAPSS2 GANC RB1CC1 RPH3A FRA10AC1 SERPINB9 SLC12A8 REEP1 SNCAIP MIA2 PCYOX1L USP25 MINDY2 SLC66A2 MAST4 PPP1R16A TAF4B INTS12 GDPD5 TRHDE DYSF ALPK2 MACF1 DGLUCY COL15A1 SYCP2 CARMIL1 REEP3 ADH4 SMARCA2 POLE CD2AP PNPT1 SLC6A13 C2orf92 GNPDA2 DOCK3 NIN B4GALT7 BTBD10 INPP4B SLC44A5 RYR2 TMEM156 CES1 LRR1 GBA2 CMC1 POLG USP24 CSPP1 CALCOCO1 CIZ1 COG1 CELSR3 FGFR4 SLC35B3 ELMO1 ZFYVE27 TEAD2 BBOF1 PI4KB DBNL CCDC85C FBXO11 SMURF1 GSTCD SLC15A2 ACER2 RAVER2 FAM184A AGO4 COL4A4 CLDN15 CDC14A APBA2 CD200 CD37 PRPF18 PITPNM1 MPP7 ADARB1 LRRC58 XRN1 ATAD2B P4HA3 DHX57 ZNF304 ZBTB34 KIF9 CHCHD3 HES7 LAMP5 DGKQ TACC1 ANKFN1 ARL6IP6 RAD17 SLC43A2 CEP152 IQGAP1 ATPAF1 OBI1 CPOX LY6G5C CUL9 ACSS3 MEAF6 NCAPG2 DGKB DNAJC6 ICE1 LRRFIP2 TNNI3K EEA1 BPTF SLC38A11 MAGI1 MYO9A DGKA HDAC7 PDZD8 ZNF333 CFP MAGI2 TPP2 ADORA3 ZDHHC13 SLC25A40 CCDC15 TKT SYCE1L EOLA2 BMP1 ALDH8A1 HSPG2 USP30 TBC1D5 APIP BCL2L11 POU2F2 ZSCAN5A CSNK2A1 SYNE1 PWWP2B PPP6R3 PRKD3 EIF4E2 RANBP1 RASA2 WNK1 PLPP1 KIAA1328 MGME1 TG MYH9 PHGDH DYRK3 RUFY1 USP40 P3H1 CFAP43 RIMBP2 ALK AFAP1 RTTN GRB7 PARD3B PHOSPHO1 RAB38 CD24 KPTN ANK3 BCAS3 COL28A1 MED12L ZNF628 SPTAN1 LRCH2 PRKAA1 ZFYVE21 COPS5 AFG2A ANKRD36C AFTPH PTPRB NFATC3 RALGAPA1 FMNL1 PLEKHA1 MRRF BABAM2 NKD1 ACACA ETFDH TMED2 PTCH1 CIBAR1 ATP6V0A1 PCNX3 NCKAP1 DAAM2 C9orf85 SLC30A7 HFM1 PLCH2 TTC28 MOBP GAK STRADB ARVCF ALMS1 ADGRL2 KDM4A WDR27 GALNT5 MADD YTHDF3 AP2A1 RASGRF1 ATP2C2 UBR4 RYR1 LMX1A KIAA1217 ZNG1B ZNHIT6 CSAD CCDC7 PLEKHA6 STYXL1 TBC1D2 AP1AR WDFY3 RAB36 CA5B ZBTB33 METAP1 ACAP2 DSG2 PGAP1 HM13 GALC CLIP2 PHTF2 DNAH7 MEF2D DNAH9 ERI1 CACNA2D1 TAOK3 LPCAT4 ZNF470 ADSS2 TLK2 SLCO1C1 HERC4 SLC22A1 POU2F1 NEO1 DDX60L ERGIC3 STX2 RRAGB DIP2C STAB2 ZBED8 GPATCH2L SH3PXD2A SLC36A4 TMEM39B YWHAZ ZNF300 SLC16A9 SFT2D1 DNAH11 MAGI3 BAK1 TRIM36 FRMD4A WWC2 R3HDM2 NVL STXBP5 CTH INVS PIGX SPAG1 UBR3 HK3 PTPRA SAV1 CLTA DNAJC13 KYAT3 SLC39A8 AOAH NCAM2 INO80C PCIF1 ITPR1 GRAMD2B P3H3 PHTF1 ARHGEF10 DOP1A HMGXB3 EHBP1 B4GALT4 NECTIN4 SP4 FHL1 NAIP PPP3CC ZNF410 TBC1D31 GLE1 PLCD4 SLC12A2 FCHO2 MBD1 FNBP1L BPIFB1 AP3S1 MANBA EDEM3 DOCK10 TLE1 SBF1 PUS7L OTOF CCDC149 FAM114A2 CCDC85A ADGRL3 CPNE5 MYPOP KLHL7 GLUD1 NALCN EIF4G3 MTFR1 GLIS3 PPP2R2B USP54 YPEL3 MAP7D2 CHP1 TMED5 FBXO24 ABLIM2 TCP11L2 EIF4G1 DENND5B ITGB7 ZNF568 ATG4A CRELD2 G3BP2 RNF34 DUSP4 TLK1 CYP2J2 CDC42BPB FBXO8 REV3L PCNX1 SCN3B ARHGEF7 GOLT1B CSDE1 DONSON TAOK2 RIMKLB FAP ANGEL2 TNRC6A SLC16A4 CADPS2 DNM2 ITGA7 EPB41L1 KCNK17 NALF1 SMARCC1 ABCD3 FKBP1B GPC2 SETD5 INTS10 PHF3 ASCC3 ATP6V1C2 LPIN1 POC1B OFD1 RHBDF1 DOCK9 GINS1 ARMH4 SH3PXD2B CFAP61 DNAAF1 ZNF350 TCF12 TXNRD3 ARID2
Column: 41467_2019_14020_MOESM4_ESM.xlsx-Supplemental_Excle_File_2-Gene_Symbol
Caption: data from human tissue. The Genotype-Tissue Expression (GTEx) project is a public archive of 9,66**2**  Supplementary Data 2

Genes (115): INTS7 TTC17 STPG1 SNX5 SNAP23 TTLL4 LONRF1 PHLDB2 TTI1 WHAMM EXOC6 SLC38A6 AGPS DIP2A CAMSAP1 HERC4 PAK1 AGO3 MPZL1 HDAC8 PPP3CC TBC1D19 TJAP1 SF3A3 UBR1 DNAJC1 MIA2 RAB12 GDAP1 FERMT2 TNRC6A ICE2 EFR3A IMPDH1 RECK SLIRP TTC8 SPAG9 CLASP1 VIPAS39 SPAG1 DEPDC7 ABI2 GOLGB1 RALGAPA2 DOCK4 MTMR1 AFDN COBLL1 BMAL2 MPDZ DNM1L MED13 MSI2 ZMYM2 LRRFIP2 WDR35 RDX CCDC186 NPTN ACTN4 GOLGA7 CCDC59 MBD1 NISCH ZFAND1 AGRN MALT1 MED6 EPRS1 RSF1 RPGR EIF4G3 PRP4K CCDC112 OSBPL9 RPS6KB1 TAB3 CCNYL1 CLCN5 DENND4C ABLIM1 KAT6A ANGEL2 FBXO9 RALGAPB SOCS7 PUS7L INTS13 RHOT1 PLEKHB2 RIMOC1 ERO1A PTCD3 UNC13B TFG ATP2C1 PIN4 PIGX RAP1A DNAAF9 DENND4A FNDC3A MINDY3 MAN2A2 TMEM39A ATXN3 VPS39 IST1 ASH2L PDE8A TCF7 ELOC MORC4 MTRR
Column: 41467_2019_14020_MOESM5_ESM.xlsx-Supplemental_Excel_File_3-Gene_Symbol
Caption: These robustly transfected cells had significant activation of rod-specific exons (Fig. 4a, Supplementary Data **3**)  Supplementary Data 3

Paper: PMC6952364
